Paper: PMC10586057
Gene lists read by software from the paper's tables and supplementary files (Rummagene). Names were converted to human gene symbols, whatever the organism studied; row order is not kept.

Column: pyad001_suppl_supplementary_tables_s1-s7.xlsx-S1_MDD_Risk_Candidate_Studies-Unnamed_12
Caption: association were considered a positive association. The characteristics of included studies are summarized in **supplementary Tables 1–4**  Click here for additional data file
Genes (132): NGFR, CCL2, ZNF804A, MYT1L, AR, AGTR1, CTLA4, CNR1, SRSF5, COMT, NRG1, M6PR, PTGS2, ALKBH5, MAOA, GMIP, PDE11A, AKT1, DISC1, ACSM1, MAP2K1, CREB1, TOMM40, PDE10A, PDLIM5, PSMB4, VEGFA, SIRT1, GNB3, GRIK4, MTHFR, ACE, HTR1A, PDE5A, TPH2, LSAMP, METTL3, KDR, DRD1, ABCA13, PDE9A, NPY, CRY1, DRD3, CLOCK, USP46, NOS2, ACSL4, SLC6A3, ANK3, PDE4B, APOE, EHD3, TNF, HTR1B, ABCB1, NOS1, PCNT, TSNAX, TEF, KPNA3, SLCO6A1, CMYA5, CRY2, GABRA5, CDC42SE2, GRM4, POMC, HTR2C, GRM1, CRHBP, LIG3, PAWR, SLC6A4, NPAS2, CAT, NPY2R, PER3, APEX1, SLC6A2, NR3C1, CRP, GAL, NTRK2, PDE6C, CCKAR, GDNF, SOD2, ESR1, PDE2A, CAVIN3, DIO2, LEP, DBH, CYP2C9, GABRA3, CRHR1, SNAP25, SIGMAR1, CACNA1C, PCLO, MMP9, CRHR2, IL6, BDNF, NVL, CHRM2, DRD2, GSK3B, TPH1, TBX21, ASMT, STIP1, NEIL1, GAD1, FKBP5, BICC1, ITIH1, YWHAE, MC1R, CNTNAP2, GAD2, CSF2RB, IKBKE, SNX29, CFH, MUTYH, P2RX7, GRM7, KCNK2, APC, ITIH4

Column: pyad001_suppl_supplementary_tables_s1-s7.xlsx-S2_MDD_Risk_GWAS_Studies-Unnamed_13
Caption: association were considered a positive association. The characteristics of included studies are summarized in **supplementary Tables 1–4**  Click here for additional data file
Genes (297): ADGRE2, ENOSF1, TRIO, YIPF1, CREB5, NELL2, FRMD6, FHIT, DOK5, RYR3, CRYGN, SEMA3E, BMPR2, DLC1, CPLX2, CACNA1B, ARHGAP8, ITPR1, FBN2, MYH13, SLC2A8, CD82, SCD5, FSTL5, VGLL4, MTMR4, C11orf65, C12orf56, LITAF, TNS3, TMEM132E, SYTL3, ZBTB7C, AGBL4, HS3ST2, WWOX, DNAJB2, TMEM38B, CAMK2D, ALS2, CSMD1, DNAH9, ROS1, PCARE, STK16, GYPC, OR2T12, DEPDC1B, SNRNP48, COX8A, ARHGAP26, PPP1R3A, RFTN1, SIRT3, SRD5A2, RPS6KA2, MUC5B, HPCAL1, NUS1, KCNQ1, COL11A1, ADCYAP1R1, SANBR, MAPK4, LARGE1, SP4, KRABD3, BPIFC, ETV5, PACC1, RAB11FIP1, ALAD, DCBLD1, WWC1, SLC25A21, PTPRB, SGIP1, TFEB, CNTNAP1, ANXA6, PSMC3, TMEM106B, SLC16A14, GJB1, FCRL3, CHFR, SLC35F3, CPED1, ATP2B2, SCGN, MAP3K5, COL4A3, WWC2, SORBS2, SYN2, RFFL, KCNMB2, USP48, AGBL1, PNLDC1, LILRA2, RIC1, PTPRR, STK10, MCM7, GOPC, RNF43, PPP2R5A, TRPM3, PARD3B, TNFRSF19, WDR72, LAPTM4A, NAALADL2, FREM3, ARAP1, UBR3, GMEB2, ERBB4, NEFM, BORCS7, PIEZO2, CAMTA1, RBMS3, LOC105377864, STIM1, OR51L1, LHPP, DYNC2H1, HS1BP3, B3GALT1, CLSTN2, PGAP2, ATXN7L2, SYT6, HERC3, DSC3, FRMPD1, SPSB1, ADCY9, KCNJ3, TCTN3, GRM7, SLC5A12, NOS1AP, ENTPD1, RIPK2, RORA, ANO6, MSANTD3, LONP1, FRYL, SATB1, CNTN5, GSE1, ANKRD46, EHD3, SUGCT, CD5L, HS6ST3, UGT2A2, KLHL29, OCIAD2, TMX3, CCDC170, PDZD2, TMPRSS4, CHST11, SLC39A8, GSG1L, CTNND2, RTN1, SCARB1, SORCS3, OR52E2, WDFY3, PTPN13, AUTS2, PHACTR3, CNTNAP2, MAB21L4, SPRR4, SLC7A10, LGMN, SLIT3, FOXP1, IGF2BP3, CDS1, KCNQ5, NAMPT, BCAR3, MAD1L1, COL22A1, NLGN4X, ESR1, ANO8, ALK, NBAS, RUNX1, IVL, SYT1, JAZF1, MAGI2, HOMER1, RPRM, KCNMA1, TNS1, PLOD1, ZFPM2, CYP17A1, ZNF664-RFLNA, SHISA9, PABPC1, BOD1L2, NOBOX, DPYSL3, FCRL1, HAAO, KCNB1, PTPRD, SEMA5A, WNT4, SORCS2, ZNF701, CLEC4A, B3GLCT, ZFHX3, CDH4, EOGT, CEMIP, BBOX1, GLYATL1, CAPN14, DSCAM, TENM3, GRID1, GPC6, EVPLL, PSMD13, UNK, SLC6A1, CTNNA1, NTM, PPIG, SLC28A3, TXLNB, KCNQ4, GPC5, LPO, RESP18, LHFPL2, SCIN, ZFHX4, TP63, ZNF333, CCDC179, BICC1, MICAL2, GNAI3, FMO2, SGPP2, STXBP4, SHC4, ALDH18A1, FBN3, KAT6A, ZNF503, HECW1, SOX5, CREB3L2, ABI3BP, PPA2, CYP39A1, ORAI1, SLC24A3, RAPSN, MPO, HOMER3, CSMD3, TMEM150B, WBP1L, RGS7, FCRL4, BMP1, SPRR2A, ADAMTSL3, NMNAT2, PCLO, APC, GRM5, TBK1, CTDP1, ARHGEF15, SGCD, ASTN1, FASN, CCDC175

Column: pyad001_suppl_supplementary_tables_s1-s7.xlsx-S3_Drug_Resp_Candidate_Studies-Unnamed_19
Caption: association were considered a positive association. The characteristics of included studies are summarized in **supplementary Tables 1–4**  Click here for additional data file
Genes (79): SHMT2, PDLIM5, SLC6A2, IL6, PRKCZ, CRHBP, NR3C2, PLCE1, SLC17A7, REEP5, CYP1A2, PSMD13, TH, PRKCSH, BCL2, PRKCE, CRHR2, SRP19, CRHR1, NTRK2, STAT3, BMP7, BDNF, HTR7, COMT, FKBP5, FAS, DISC1, GABRP, CYP2D6, ITPR2, CRH, TPH1, GNB3, PDE6A, HTR1B, ZNF326, PDE1C, SLC6A4, DRD4, DTNBP1, PDE8B, GDNF, NR3C1, CYP3A4, CREB1, NGF, DAOA, NGFR, PDE1A, GABRQ, GABRA6, MAOA, GRM7, ADCY9, HTR1A, UCN3, GAD1, CNR1, ABCB1, KCNK2, KL, GRIA4, MC1R, GLDC, CLOCK, PDE11A, GRIK4, CD3E, TPH2, MTHFR, GSK3B, PSMA7, HTR2A, GRIK2, ADRB1, ARRB2, PSMD9, GRIN2B

Column: pyad001_suppl_supplementary_tables_s1-s7.xlsx-S4_Drug_Response_GWAS_Studies-Unnamed_18
Caption: association were considered a positive association. The characteristics of included studies are summarized in **supplementary Tables 1–4**  Click here for additional data file
Genes (103): UTP25, BRPF3, NIPSNAP1, HPSE2, MAGI2, DNAH7, RGS22, MGST2, SLC37A1, PRDM2, WLS, PON2, GGH, RORA, NINJ1, PDLIM5, COL5A1, GOLGB1, HTR1B, HEG1, FGF14, NARS2, YTHDC2, CD82, CADPS, CTNNA3, CACNA1A, PREX2, B4GALT6, USPL1, SEMA6D, CUX1, MRPL22, ANKS1B, SORCS2, LINGO2, PIEZO1, GCNT1, BCKDHB, CDH10, CCDC3, HCLS1, FRS2, ARHGAP15, CDH23, NOL4, SLIT3, SEPTIN9, LDLRAD4, MYOM3, BMP7, LARGE1, KSR2, SCTR, THOC5, RAPGEF5, PTPRM, PRNP, IQSEC1, ANXA10, ATP6V0A4, FHIT, SLC25A40, RAB3C, FGFR2, NKAIN3, LHFPL3, PTN, BTG1, OPCML, CFAP61, CDYL, BRD2, SCN7A, ALK, ASIC2, HOXA11, LRFN5, AUTS2, RPL3L, HS6ST3, MTCL1, RARB, IGFBP3, LPIN1, AK8, UBE3C, GRK5, TENM4, ZNF33B, TLE4, COMT, CUX2, DSCAM, SVIL, EYS, BMAL1, RFK, KCNK5, LRRK1, NR3C2, CNTN5, RAF1

Column: pyad001_suppl_supplementary_tables_s1-s7.xlsx-S4_Drug_Response_GWAS_Studies-Unnamed_20
Caption: association were considered a positive association. The characteristics of included studies are summarized in **supplementary Tables 1–4**  Click here for additional data file
Genes (244): CARD11, HBEGF, CSMD1, KCNK9, MGST2, FGF14, SLIT3, CCN4, CDYL, ADCY10, SLCO1B1, RPS11, NFIB, UTP25, ANKFN1, NWD2, MTCL1, MYOM3, IQSEC1, KLHL6, RIN2, ABCA4, THOC5, BMAL1, LPCAT1, MYO5B, BAZ1A, SEMA4B, ASIC2, SCN7A, METTL8, RNF24, WIPI1, ATP5MK, SORCS2, FRMD6, HS6ST3, JAKMIP2, LDLRAD3, FHIT, SYT10, FANCC, AGBL1, CDH13, RGS22, ANKRD10, KCNK5, PRDM2, LRRK1, ARHGEF10, PIEZO1, SCTR, DSCAM, MEI4, AGPAT4, DPYSL3, LHFPL3, BACH2, DEUP1, BCAS2, KALRN, CRADD, CCDC3, CTNNA3, C1QTNF9, TFAP2D, MYH9, WDR27, EYS, ANGPT2, COMT, ALMS1, LARGE1, SLC8A1, ALK, NRG3, MCF2L2, MMP16, SLC35F4, RRP12, NRXN3, PTN, BTG1, FOXP1, WLS, PHACTR1, STAT4, PHEX, ADARB1, C16orf95, SLC44A3, HOMEZ, RGS17, RNF212B, F13A1, B4GALT6, PREX2, CALN1, AXDND1, HTR2A, CCL16, CACNA1A, HCLS1, PIK3R1, SLC25A26, BCOR, FRS2, CDH23, TRIO, FCHSD2, APMAP, EPB41L3, SUGCT, PTPRT, RPL3L, SPSB4, PRR27, PRNP, HPSE2, CACNB2, PDLIM5, SEMA6D, DNAH5, MAP3K8, ARHGAP15, KIF26B, NKAIN3, ZNF727, ACTC1, TAS2R1, TRPM3, TENM2, FBXO16, ARNT2, SNAP91, PLEKHG1, SEPTIN9, TG, BRD2, RASGEF1B, DNAJC6, EXD3, ZFHX3, USP20, DNAH7, BRPF3, ABCC9, SLC25A40, GARIN4, ARHGAP8, CADPS, RARB, KIAA1671, STXBP6, TNKS2, TTLL11, SLC25A4, TMEM252, TENM4, PPP4R3A, TTC29, PRDM15, NR3C2, HIPK2, MTRF1L, NOL4, AK8, ABCC1, COL5A1, NDUFAB1, CFAP61, GK5, HEXB, ECE1, KSR2, PPFIBP2, USPL1, SGCG, DOCK3, NCOA4, AUTS2, MAGI2, SLC7A5, ZNF774, OPCML, PEG3, LAPTM4A, ELMO1, POLR1D, CECR2, SERPINA2, ANKS1B, MAST4, KRTAP1-5, PGLYRP2, HMGB1, CUX1, CUX2, LDLRAD4, ANXA13, SLC9A9, FREM1, WNT10A, SGCD, SPATA17, CSMD2, GCNT1, SGSM2, BICRA, FAM169A, GMDS, CHRM3, PPFIA2, DCUN1D4, OLFM1, ARMC3, PCSK7, PON2, EGFLAM, PPP2R2C, RAB3C, PLCH2, MDGA1, OR5H14, AKAP11, CNTN5, EXTL3, ZNF536, TSLIG3A, B3GNT6, VWA2, NEGR1, KRTAP1-3, CPEB3, PTPRM, RHBDL3, DPP10, PTPRD, RORA, APBB2, SLC4A5, MYO5C, BCKDHB, GGH

Column: pyad001_suppl_supplementary_tables_s1-s7.xlsx-S5_MDD_Risk_Functional_Annotat-Unnamed_1; pyad001_suppl_supplementary_tables_s1-s7.xlsx-S7_NO_Association_Studies-Unnamed_3
Caption: association were considered a positive association. The characteristics of included studies are summarized in **supplementary Tables 1–4**  Click here for additional data file
Genes (18): CRHR1, PCLO, BDNF, BICC1, MTHFR, SOD2, FKBP5, SLC6A4, ESR1, ABCB1, SLC6A2, GNB3, COMT, ACE, TPH1, PLOD1, NR3C1, CACNA1C

Column: pyad001_suppl_supplementary_tables_s1-s7.xlsx-S6_Drug_Resp__Funtional_Annotat-Unnamed_2; pyad001_suppl_supplementary_tables_s1-s7.xlsx-S7_NO_Association_Studies-Unnamed_10
Caption: association were considered a positive association. The characteristics of included studies are summarized in **supplementary Tables 1–4**  Click here for additional data file
Genes (14): UBE3C, SLC6A4, CYP1A2, GNB3, NR3C1, HTR2A, BDNF, FKBP5, GSK3B, COMT, BMP7, TPH2, CFAP61, GRIK4
